Gene lists read by software from the paper's tables and supplementary files (Rummagene). Names were converted to human gene symbols, whatever the organism studied; row order is not kept.

Genes (8): BIRC7, C1orf141, GAPDH, FMOD, CD177, C22orf39, TANC1, PKD1L2
Column: 41598_2021_96869_MOESM1_ESM.docx-0-Gene; 41598_2021_96869_MOESM1_ESM.docx-0-Primer_sequence_5_-3
Caption: reference gene glyceraldehyde 3-phosphate dehydrogenase (GAPDH). The primers are shown in Supporting Information Table **S2**  Supplementary Information

Genes (14): HDAC4, HOOK2, TAFA2, KCNQ5, OXNAD1, HLA-C, MICA, IDI1, HLA-B, FMOD, HLA-DQB1, MOBP, MYT1L, HABP2
Column: 41598_2021_96869_MOESM1_ESM.docx-2-Ucsc_Refegene
Caption: reference gene glyceraldehyde 3-phosphate dehydrogenase (GAPDH). The primers are shown in Supporting Information Table **S2**  Supplementary Information

Genes (17): SLC66A2, RAD51B, SGMS1, TANC1, PCDHB3, SLC9D1, TG, VSTM1, PRKAR1B, RAP1GAP2, TK1, PRELID3B, PKD1L2, RBM19, TNFAIP8, TEX14, PTPRN2
Column: 41598_2021_96869_MOESM1_ESM.docx-2-Ucsc_Refegene_1
Caption: reference gene glyceraldehyde 3-phosphate dehydrogenase (GAPDH). The primers are shown in Supporting Information Table **S2**  Supplementary Information

Genes (6): C1orf141, PKD1L2, CD177, C22orf39, TANC1, FMOD
Column: 41598_2021_Article_96869.nxml--Refseq_Gene
Caption: genes contained two or more dmCpGs in the promoter regions, including 5 hypomethylated genes (C**2**)  Candidate differentially methylated sites identified between cases and controlsC1orf141C22orf39CD177FMODHCG27LOC102723376PKD1L2LOC100507140TANC1

Paper: PMC8408132
